Paper: PMC11481126
Source: Rummagene, which extracts columns of genes from supplementary tables. Genes are given as human symbols even where the study used another organism, and not in the table's order.

Column: fphar-15-1395014.nxml-TABLE_1-Gene_symbol
Genes (9): DMD, DTNA, FBXO32, NOS1, PKP2, PLEC, SMAD3, SNTA1, TTN
